Paper: PMC12521227
Source: Rummagene, which extracts columns of genes from supplementary tables. Genes are given as human symbols even where the study used another organism, and not in the table's order.

Column: fcimb-15-1591464.nxml-Table_2-Gene
Genes (6): CYBB, AIM2, TNFSF10, IL15, C5, CD274

Column: DataSheet2.pdf-0-SLPI
Genes (7): PRF1, ARHGEF3, TXN, COX6A1, IRF1, CAST, RABAC1

Column: DataSheet2.pdf-2-PRKRA
Genes (5): ITGA2B, CD7, DRAM1, TMT1B, RNF114

Column: DataSheet2.pdf-6-AHCY
Genes (7): DPYSL2, IL32, MUC6, TMEM119, PLIN4, LTBR, PAM16

Column: DataSheet2.pdf-7-CARM1
Genes (15): GZMM, DPYSL5, AMPH, SLC66A3, RPS17, HACD1, ASGR2, DR1, HPSE, CHMP5, RAB24, CSF2RA, PARK7, HACD4, DENND6B

Column: DataSheet2.pdf-8-GRN
Genes (25): MS4A3, SLC44A1, GTPBP4, CCL4L1, RBX1, IL18, KLRB1, HLA-DRA, TRPA1, EXOC6, MYO1F, HLA-DRB4, NACA, POLD4, FN3KRP, CDA, TGFBI, ZNF217, BANK1, ZNF223, STAB1, CTSG, ASPSCR1, TSPAN9, CASP5
